Gene lists read by software from the paper's tables and supplementary files (Rummagene). Names were converted to human gene symbols, whatever the organism studied; row order is not kept.

Genes (9): ANO8, FAM217B, NOS1AP, P2RY1, PCNX4, PLA2G4A, TTC22, TUT4, ZNF853
Column: 41598_2018_35583_MOESM3_ESM.xlsx-BW-GENE_NAME
Caption: for BW, BL, BH and BWD through screening the QTL intervals, respectively (Supplementary Table **S4**)  Dataset 2

Genes (7): ANO8, ESPNL, HDLBP, PCNX4, PLA2G4A, TTC22, TUT4
Column: 41598_2018_35583_MOESM3_ESM.xlsx-BL-GENE_NAME
Caption: for BW, BL, BH and BWD through screening the QTL intervals, respectively (Supplementary Table **S4**)  Dataset 2

Genes (7): ANO8, EPC2, ESPNL, PLA2G4A, SGIP1, TTC22, ZNF853
Column: 41598_2018_35583_MOESM3_ESM.xlsx-BH-GENE_NAME
Caption: for BW, BL, BH and BWD through screening the QTL intervals, respectively (Supplementary Table **S4**)  Dataset 2

Genes (8): ANO8, ESPNL, FAM217B, HDLBP, P2RY1, PCNX4, PLA2G4A, ZNF853
Column: 41598_2018_35583_MOESM3_ESM.xlsx-BWD-GENE_NAME
Caption: for BW, BL, BH and BWD through screening the QTL intervals, respectively (Supplementary Table **S4**)  Dataset 2

Genes (69): AACS, ABCA1, ADAMTS3, AGTPBP1, ANTXR2, ARVCF, BMP2K, BMPR1B, CASTOR1, CDC14B, CDS1, CEP78, CERS3, CLDN5, CNOT6L, DAO, DMRT1, DMRT2, DMRT3, DMXL1, EFNA5, F2R, FAM222A, FRAS1, GHR, GLE1, GOLGA1, GRID2, HSPB8, HTR1A, IPO11, LZTR1, MAN1B1, MEGF9, MTMR3, NEFH, NPR3, NR6A1, NSD3, NTRK2, OLFML2A, OSBP2, OXCT1, PCSK5, PDE4D, PIK3IP1, PLK2, POLK, PRDM8, RAB35, RAB37, RABL6, RASGEF1B, RASGRF2, RNF122, RUSC2, SH2B3, SLC28A3, SPECC1L, TBX1, TRAFD1, TUBB4B, UNC45B, UNC5D, YKT6, ZBTB35, ZFAND5, ZNF608, ZNF703
Column: 41598_2018_35583_MOESM3_ESM.xlsx-SD-GENE_NAME
Caption: for BW, BL, BH and BWD through screening the QTL intervals, respectively (Supplementary Table **S4**)  Dataset 2

Paper: PMC6250659
